Paper: PMC10930725
Source: Rummagene, which extracts columns of genes from supplementary tables. Genes are given as human symbols even where the study used another organism, and not in the table's order.

Column: animals-14-00709.nxml-Table_2-Target
Genes (5): BDNF ERFE FNDC5 IL15 IL6
